Source: Rummagene, which extracts columns of genes from supplementary tables. Genes are given as human symbols even where the study used another organism, and not in the table's order.

Genes (19): ABHD16B, ADAMTS8, APOA5, CDKN1A, CELSR2, CHRNA3, CRISPLD2, CTAGE1, DAB2IP, ERG, IL6R, LDAH, LDLR, LPA, LRP1, MEPE, PCIF1, SMYD2, TRIB1
Column: mmc1.xlsx-Supplemental_Table_4-Unnamed_3

Paper: PMC11198196
